Paper: PMC10700596
Source: Rummagene, which extracts columns of genes from supplementary tables. Genes are given as human symbols even where the study used another organism, and not in the table's order.

Column: 41467_2023_43506_MOESM8_ESM.xlsx-Supplementary_Figure_6H-GPCRome_-_PRESTO-Tango_off_target_screening_of_74
Caption: Source Data
Genes (288): ACKR3, ACKR5, ADCYAP1R1, ADGRA1, ADGRA2, ADGRA3, ADGRD1, ADGRD2, ADGRF1, ADGRF3, ADGRF4, ADGRF5, ADGRG1, ADGRG2, ADGRG3, ADGRG5, ADGRG6, ADGRL4, ADORA1, ADORA2A, ADORA2B, ADORA3, ADRA1A, ADRA1B, ADRA1D, ADRA2A, ADRA2B, ADRA2C, ADRB1, ADRB2, ADRB3, AGTR1, AGTR2, APLNR, AVPR1A, AVPR1B, AVPR2, BRS3, C3AR1, C5AR1, C5AR2, CALCRL, CASR, CCKAR, CCKBR, CCR10, CCR2, CCR3, CCR4, CCR5, CCR6, CCR7, CCR8, CCRL2, CHRM1, CHRM2, CHRM3, CHRM4, CHRM5, CMKLR1, CMKLR2, CNR1, CNR2, CRHR1, CRHR2, CX3CR1, CXCR1, CXCR2, CXCR3, CXCR4, CXCR5, CXCR6, CYSLTR1, CYSLTR2, DRD1, DRD2, DRD3, DRD4, DRD5, EDNRA, EDNRB, F2R, F2RL2, F2RL3, FFAR4, FPR1, FPR2, FPR3, FSHR, GABBR1, GCGR, GHRHR, GHSR, GIPR, GLP1R, GLP2R, GNRHR, GPER1, GPR101, GPR119, GPR12, GPR132, GPR135, GPR141, GPR142, GPR143, GPR146, GPR148, GPR149, GPR15, GPR150, GPR151, GPR152, GPR153, GPR156, GPR157, GPR158, GPR160, GPR161, GPR162, GPR17, GPR171, GPR173, GPR174, GPR176, GPR18, GPR183, GPR19, GPR20, GPR21, GPR22, GPR25, GPR26, GPR27, GPR3, GPR31, GPR32, GPR34, GPR35, GPR37, GPR37L1, GPR39, GPR4, GPR45, GPR50, GPR52, GPR55, GPR6, GPR61, GPR62, GPR63, GPR65, GPR68, GPR75, GPR78, GPR82, GPR83, GPR84, GPR85, GPR87, GPR88, GPRC5A, GPRC5B, GPRC5C, GPRC5D, GPRC6A, GRM1, GRM4, GRM5, GRM6, GRM7, GRM8, GRPR, HRH1, HRH2, HRH3, HRH4, HTR1A, HTR1B, HTR1D, HTR1E, HTR1F, HTR2A, HTR2B, HTR4, HTR6, HTR7, LGALS1, LGALS3, LHCGR, LPAR1, LPAR2, LPAR4, LPAR5, LPAR6, LTB4R, MAS1, MAS1L, MC1R, MC2R, MC4R, MC5R, MLNR, MRGPRD, MRGPRE, MRGPRF, MRGPRG, MRGPRX1, MRGPRX2, MRGPRX3, MRGPRX4, MTNR1A, MTNR1B, NMBR, NMUR1, NMUR2, NPFFR1, NPFFR2, NPS, NPY1R, NPY2R, NPY4R, NPY5R, NTSR1, NTSR2, OPN3, OPN5, OPRD1, OPRK1, OPRL1, OPRM1, OXER1, OXGR1, OXTR, P2RY1, P2RY10, P2RY11, P2RY12, P2RY13, P2RY14, P2RY2, P2RY4, P2RY6, P2RY8, PRLH, PROK2, PTAFR, PTGDR, PTGDR2, PTGER1, PTGER2, PTGER3, PTGER4, PTGFR, PTGIR, PTH1R, PTH2R, QRFP, RXFP1, RXFP2, RXFP3, RXFP4, S1PR1, S1PR2, S1PR3, S1PR4, S1PR5, SCTR, SSTR1, SSTR2, SSTR3, SSTR4, SSTR5, SUCNR1, TAAR1, TAAR2, TAAR5, TAAR6, TAAR8, TAAR9, TACR1, TACR2, TACR3, TBXA2R, TSHR, UTS2R, VIPR1, VIPR2

Column: 41467_2023_43506_MOESM5_ESM.xlsx-KINOMEscan-DiscoveRx_Gene_Symbol
Caption: emerged from structure-based optimization, 74, was subsequently tested against an off-target panel. Using the 3H-PGE**2**  Supplementary Data 2
Genes (81): ACVR1B, AKT1, AKT2, ALK, AURKA, AURKB, AXL, BMPR2, BRAF, BTK, CDK16, CDK2, CDK3, CDK7, CDK9, CHEK1, CHUK, COQ8A, CSF1R, CSNK1D, CSNK1G2, DCLK1, DYRK1B, EGFR, EPHA2, ERBB2, ERBB4, FGFR2, FGFR3, FLT3, GSK3B, IGF1R, IKBKB, INSR, KDR, KIT, MAP2K1, MAP2K2, MAP3K4, MAP3K9, MAPK10, MAPK3, MAPK8, MAPK9, MAPKAPK2, MARK3, MET, MKNK1, MKNK2, NTRK1, NUAK2, PAK1, PAK2, PAK4, PDGFRA, PDGFRB, PDPK1, PIK3C2B, PIK3CA, PIK3CG, PIM1, PIM2, PIM3, PLK1, PLK3, PLK4, PRKCE, PTK2, RAF1, RET, RIOK2, ROCK2, SRC, SRPK3, STK11, STK32C, TEK, TGFBR1, TSSK1B, ULK2, ZAP70

Column: 41467_2023_43506_MOESM5_ESM.xlsx-KINOMEscan-Entrez_Gene_Symbol
Caption: emerged from structure-based optimization, 74, was subsequently tested against an off-target panel. Using the 3H-PGE**2**  Supplementary Data 2
Genes (90): ABL1, ACVR1B, AKT1, AKT2, ALK, AURKA, AURKB, AXL, BMPR2, BRAF, BTK, CDK16, CDK19, CDK2, CDK3, CDK7, CDK9, CHEK1, CHUK, COQ8A, CSF1R, CSNK1D, CSNK1G2, DCLK1, DYRK1B, EGFR, EPHA2, ERBB2, ERBB4, FGFR2, FGFR3, FLT3, GSK3B, IGF1R, IKBKB, INSR, JAK2, JAK3, KDR, KIT, MAP2K1, MAP2K2, MAP3K4, MAP3K9, MAPK10, MAPK11, MAPK14, MAPK3, MAPK8, MAPK9, MAPKAPK2, MARK3, MET, MKNK1, MKNK2, NTRK1, NUAK2, PAK1, PAK2, PAK4, PDGFRA, PDGFRB, PDPK1, PIK3C2B, PIK3CA, PIK3CG, PIM1, PIM2, PIM3, PLK1, PLK3, PLK4, PRKACA, PRKCE, PTK2, RAF1, RET, RIOK2, ROCK2, RPS6KA3, SRC, SRPK3, STK11, STK32C, TEK, TGFBR1, TSSK1B, TYK2, ULK2, ZAP70
